Paper: PMC5927328 (part 2 of 5)
Gene lists read by software from the paper's tables and supplementary files (Rummagene). Names were converted to human gene symbols, whatever the organism studied; row order is not kept.

Column: NIHMS77085-supplement-Table_S4.xlsx-Table_S4B_BG_induced_genes_GO-Unnamed_1
Caption: were involved in immune response, whereas LPS-delayed genes were generally differentiation associated (Figure 1E; **Table S4**)
Genes (143): A2ML1, AMDHD1, PIM1, DUSP16, SDS, SLC29A3, FLRT2, NR4A3, DENND2D, ATF3, GREM1, CISH, ZC3H12C, FAM216B, MRNIP, CCR5, ATP6V1H, TM4SF19, CCRL2, FOXO1, PRXL2B, ABL2, PRKAG2, CABLES1, RSAD2, FNIP2, MMP19, ADGRB1, CLEC12A, LITAF, SLCO4A1, PDGFA, RAB42, CSTB, IGF2R, VWA5A, TNFSF14, MET, SPINK1, THRA, NRROS, HES4, RTKN2, GDF15, TBC1D7, INPP5F, C5orf58, LPCAT1, VEGFB, TSHZ1, TMCC3, PDCD1, MRAS, ADAM18, LPL, ZFYVE28, GEM, JAKMIP2, DENND5B, BASP1, SHB, CHI3L1, NEU4, DUSP10, RRAGC, SLC26A11, SLC8B1, ATP2A3, CPEB2, CHST7, LONRF3, RRAGD, GRAMD1B, SLC22A1, SLC1A4, OLIG1, SGK1, ZMIZ1, SLAMF7, GCLC, PLPP3, HSD3B7, UAP1L1, DOCK1, LYSET, P2RX7, UGCG, GSDME, TJP1, FAIM, FERMT2, FAM20C, PXDC1, SOAT1, ITPR1, NRP2, HHLA2, PHC1, DTNBP1, ZSCAN5A, SRGAP1, SDSL, RPL39L, UBTD2, CSF2, MAP2K3, LCP2, RAB20, MNMIP1, PHACTR1, TBC1D2, RPS6KA2, AMDHD2, VAT1, IL1RN, PLCXD1, CDC42EP3, PTGER3, CCL2, PRLR, TULP2, MATK, CSF1, INHBA, DAB2, NPC1, IL36G, ABHD17C, COL4A2, ZNF365, MOAP1, IL36B, OLIG2, KLHL6, GADD45B, CD244, SLC16A10, ST3GAL5, SPMIP2, LY9, NDRG4, GPNMB, APOC1

Column: NIHMS77085-supplement-Table_S4.xlsx-Table_S4B_BG_induced_genes_GO-Unnamed_2
Caption: were involved in immune response, whereas LPS-delayed genes were generally differentiation associated (Figure 1E; **Table S4**)
Genes (651): GNPDA1, MRAS, GCSH, SLC2A3, HSPE1, EEF1AKMT3, BATF3, MAOA, PDSS1, CARMIL1, AGPS, CCR1, SCIN, UCK2, FRRS1, CLIP4, MZT1, HSPA13, TAB1, RRP9, MCOLN3, LARS1, ZFYVE28, LSP1, HDDC2, MRPL35, ARHGAP24, SMIM20, CAPG, MFSD2A, RETN, LY9, RHOBTB2, RCL1, LHFPL2, NIT2, METTL1, EPHB1, CCDC51, GART, MSANTD3, CCL2, WDR36, ARMH1, MFHAS1, TBCA, GGCT, ACP5, SLC25A32, S1PR3, GPNMB, CD58, PSMA5, SVIL, ACOT2, KIAA0319, ABL2, MMP19, C22orf23, ALDH18A1, SLCO4A1, ST6GALNAC3, CDK4, ENPP4, S100A2, MARS2, TUBB, CD22, FAIM, SLC3A2, TMTC3, LILRA3, SHOX2, MTX2, P2RY1, SPN, ELL2, TUBE1, MICALL1, IGF2R, GLOD4, HSP90AB1, GLMP, DCSTAMP, CYP27B1, PTX3, RBFA, HMGA1, TNFSF15, ATF3, MNMIP1, PCK2, STK36, CLDN12, CISD1, LRFN4, GREM1, RGPD2, NCS1, CHI3L1, EAF1, HSPB7, TTC27, DYRK4, STIP1, RPP25, ACSL1, RCN1, ZNF365, VWA5A, PPP1R14C, ATOX1, CETN2, WARS1, IARS1, COXFA4L3, PER3, PSAT1, POLR1F, MRPS35, PPAN, EPRS1, DENND2D, NRP1, BCAT1, GEM, MAFF, PLAAT4, KPNA2, URB1, ECE2, TMEM91, OTOA, WDR12, EEF2KMT, SH3RF3, TSPO, EPB41L1, ADH5, IL18, HCAR2, ISOC2, DYSF, SPP1, ATAD3A, GDF15, DDO, WDR35, BASP1, PPIL1, MOSPD1, MGST1, ENOPH1, ARL4A, PDCD1LG2, GYPC, SRPRB, MSC, NXT1, TNFAIP3, STX18, ZBTB43, IFNLR1, LGALS3, C17orf58, SPRED1, CD83, TAGAP, GNG10, RRP12, ALAS1, MRPL1, MCM2, TBC1D7, TMED3, NOP2, CD40, ABCE1, RRAGD, OLIG1, ATP6V1H, RHBDF2, PRDX1, CLEC1B, TFB2M, ZEB1, GALE, BNIP1, LMNB2, POP1, HEXA, RTN4IP1, TMEM138, LSS, IL1RN, CCT7, ECE1, RAI14, TUBB2A, GGACT, ATF4, MME, FH, TBC1D10C, HCAR3, SLC35B4, PIR, DNAJC6, BCL2, LAMP1, ZNF511, GALNT6, BCAR1, SLC45A3, TFRC, NBN, OSGIN1, SLC7A5, MCEMP1, RALGDS, TAF9, ARL6, LY96, ZC3H12C, FAM216B, EMP1, UCHL1, RGS16, IL7R, SPRYD7, CCND1, UROD, C1QB, RAB20, ANTKMT, RGCC, OLIG2, CD276, HK3, MSR1, CTSH, TAF4B, AARS1, SLC30A5, RPL39, STK17A, DMAC1, NQO1, IFRD2, GTPBP6, GGH, FSD1L, GNL3, SNTB1, RANBP1, ASB2, UPP1, KATNAL1, MCRIP2, RDX, ZFYVE16, IRAK1, DUSP4, CCNQ, FLT1, TMEM70, CENPH, METRN, SRXN1, CEP20, ADCK2, VAT1, RRP15, PLAU, TNFRSF21, CKAP4, MFSD2B, RRP1B, TNS3, RPLP0, HSPA8, TM4SF19, PJA1, GM2A, PDCD2L, LPL, ODC1, RASGEF1B, LONP1, MRPL52, LACTB2, LYSET, HSD11B1, TSPAN4, MTHFS, DNAJC5B, TUBB6, SGK1, AP1S1, CTSB, HRAS, MATK, BCS1L, PUS7, LRP8, TPST1, CHCHD4, SDS, ZNF57, PWP1, FNIP2, ADAM18, SDC1, RBM14-RBM4, UBASH3B, GCHFR, POLR3D, KLF10, ASAH1, CD52, TNFSF14, IGSF6, NDUFAF4, FCMR, SLC20A1, CCNA1, NTAN1, FMNL2, COMTD1, BOLA3, SLC41A2, CLEC12A, GTF2H3, HSD17B14, IRF8, PDGFA, TCEAL9, CCDC167, PLPP3, FBP1, SLC25A43, CAMKK1, EXOSC5, KBTBD11, LITAF, TMCC3, NDUFB7, TRIM47, LTV1, TMEM217, METAP1D, EDEM2, BDH2, MAP7, FUOM, RUVBL1, NT5E, CCL4L1, CD274, PLAUR, SPIRE1, MREG, BCAP31, CTSD, BLOC1S1, HAGHL, RAB5IF, SNX10, FAM89A, STEAP3, WDR3, ABCB4, CYB5A, UBTD2, ATP6V1A, TNIK, SPRY2, SLC2A1, LONRF3, LAMC1, MGLL, NPC1, KCTD7, PLGRKT, LRRC32, TNFRSF12A, PRXL2B, HDHD5, CD300LF, SLC43A3, CCRL2, CLDN23, VIM, CYCS, MRTO4, SPR, P2RX4, KYNU, PCCB, LAIR2, MFSD12, PIM1, YRDC, CCL3, CALU, DUSP14, SH3PXD2B, INPP5F, VDAC1, TDRD9, THRA, HSD3B7, SNX9, SMYD5, ITGB7, SLC39A11, RPS29, DYRK3, DTNBP1, GPD2, SPTBN1, HSPD1, NCF2, RAB3IL1, CENPV, TBC1D16, ALCAM, SLC28A3, TXN, MTHFD1L, SLC5A6, SCCPDH, MRPL17, CTSL, UGCG, TFPI2, PES1, P2RX7, MS4A4A, MMP14, MRPL24, TNNI2, LILRB4, SLC9B2, NRIP3, PLD1, CATSPER1, RAD51AP1, RETREG1, FAHD1, PDCD11, MELTF, SLC22A16, CCL7, TRPV2, GPCPD1, SACK1G, TBC1D2, MEI1, TMEM131L, RPL35, BCL2A1, MMP7, RGS1, FLNB, TEKTIP1, AFDN, AGPAT4, CKS2, CDC42EP3, PLA2G7, VASP, SLC29A3, RPS18, SLC1A3, APOC1, PLK3, SPINK1, BHLHE40, RPP40, COL4A2, HTRA4, PPARG, RUVBL2, TMEM38B, HEATR4, PRMT5, CD63, TMEM147, ENOSF1, HACD1, SLC1A4, C3orf18, TRIM9, ENO2, UAP1, COA7, SAMM50, CYP27A1, PPP1R15B, PROCR, DDIT3, CHST7, DPYSL3, OPTN, KIAA0930, ANXA4, PSMA3, PHB1, SOAT1, PSMG1, RPL37A, CXCL8, HBEGF, BCL2L1, EIF4A1, CCDC43, TMEM263, KLHL6, NME1, ATP6V1D, ANKRD10, ITGB8, PFKP, NPM3, PINX1, TRIP10, SCD, RRP1, ALOX5AP, ANKRD28, MAP3K4, ATP6V0D2, RILPL2, IL36B, CLN8, TXNRD3, NLE1, TRMT5, OSTC, PEX19, STOML2, SERPINB2, KLF9, TKTL1, RRS1, LIN7B, CDCA4, GSDME, BCAT2, NDUFB6, ETV5, TMED9, ARFGAP3, G0S2, NDUFB5, FAH, STON2, NRP2, TOMM40, SFXN4, NR1H3, ACOT1, CXCL5, AIFM2, PSMB5, DESI1, EMILIN1, NOC3L, ZDHHC9, TNIP3, ACSL5, MYC, BAALC, CD164, PDE3B, MORN2, COL8A2, CLIC2, TMEM273, TRIB3, EBNA1BP2, CNOT12, SLC1A5, CTTN, MTAP, SMIM3, JAKMIP2, SPMIP2, BZW2, URB2, AKR1C1, SDSL, PSMA6, MEP1A, NCEH1, PCBD1, UQCC2, DENND5A, ST6GALNAC2, KCNA10, ABCA5, PPA1, COPRS, B9D1, IL4I1, CSF1, CRY1, RPS6KA2, ASNS, DDX21, MRC1, CPM, MMS19, IMPACT, FGR, PLA2G12A, SEMA3C, ADORA2B, SNX8, MET, ADO, PRDX4, GPR84, ACOT4, PDCD5, ADCY3, GTF3A, SMS, SH3BP5, IL3RA, CLEC12B, SQOR, DUSP23, ZNF697, DENND4C, SPOCD1, SLC26A11, AK4, DLAT, APOL2, TGFBR1, CSTB, KCNN4, CBS, MRPL11, INHBA, EHD1, PUM3, CDH23, SDC4

Column: NIHMS77085-supplement-Table_S4.xlsx-Table_S4B_BG_induced_genes_GO-Unnamed_3
Caption: were involved in immune response, whereas LPS-delayed genes were generally differentiation associated (Figure 1E; **Table S4**)
Genes (49): PTGES, CTDSPL, PLPP3, SPINK1, SPATA18, KCNJ5, BBC3, CYTL1, SPMIP2, HCAR2, CTSK, AK4, RPL21, RARRES1, LTA4H, FXYD2, CAMP, EXOC2, ADGRE3, CES1, SMIM10, FXYD6, DCXR, ST6GALNAC2, RTN4R, RALGDS, MARCO, SIGLEC15, APOBEC3A, LIN7A, HCAR3, DPEP2, COL4A2, PIM1, LIPN, PLD1, ARMH1, BCL11A, PER3, NUPR1, CA11, LILRA2, HTRA4, TEX14, HAGHL, PRXL2B, ARL4D, CHSY1, DNAJC5B

Column: NIHMS77085-supplement-Table_S4.xlsx-Table_S4B_BG_induced_genes_GO-Unnamed_13
Caption: were involved in immune response, whereas LPS-delayed genes were generally differentiation associated (Figure 1E; **Table S4**)
Genes (15): TAB1, TJP1, BMAL2, FLRT2, GPR162, DARS2, EBF1, FANCG, PYGO2, SLC40A1, FAM220A, ETV5, KCNC4, SLC9A5, TMED9

Column: NIHMS77085-supplement-Table_S4.xlsx-Table_S4B_BG_induced_genes_GO-Unnamed_14
Caption: were involved in immune response, whereas LPS-delayed genes were generally differentiation associated (Figure 1E; **Table S4**)
Genes (477): FGD3, PXK, FLYWCH2, MAP3K8, PDK4, KCNJ15, CXCL1, RRM2B, COMTD1, GPR162, GPN3, TAS2R38, TMEM52B, HHEX, NAXE, FAM174A, VMA22, ZNF573, PTER, DOK2, KIFAP3, TLR6, MCL1, HTR7, USP5, GPR68, ERMN, LINGO3, BMF, BORCS6, CDKN2B, RNF20, EVL, GNAI2, LRRC8C, FZD1, DCTPP1, ITGAE, ADAP2, GPR183, IL21R, CD36, DUSP6, INCENP, TWF2, RHBDD2, HIRIP3, RNASE6, PPP2R5D, STRADB, TMPO, NFXL1, C10orf95, SAMD1, SLC25A38, RAP1GDS1, ADCK5, MRPS34, TRIB3, SLFN12, UFSP2, USP30, LPAR6, NPRL2, CHAC1, CASD1, SORL1, CAT, TASL, FAM13A, ARHGAP9, EPGN, TRPS1, RNF135, PDGFRB, RGS19, TLR1, INVS, KNOP1, VCAN, MPC1, TIPE2, CDC40, TYW2, TMEM170B, ITPR2, COQ9, LIMD2, NUDT16, ITGAL, CXCL6, JAM3, POLR3H, RPA2, VRK2, TCP11L2, TAB1, SLC25A14, TPGS1, MEF2C, DGCR6L, GRK2, TRAF3IP3, RASAL1, PTGFRN, ATR, CKLF, YPEL4, SIX3, CD300LF, KCNJ2, ACSS2, ARHGAP18, PVR, MARCKSL1, FKBPL, MORN2, SLC27A4, CMSS1, GART, GLTP, POLR2I, AREG, CD300E, LSM2, EFNA4, ENKD1, CTNNBIP1, TRUB1, GZF1, TSC22D3, NUDT5, PEX3, MIIP, STAB1, RIN1, CASS4, DMAC1, FRY, BBC3, MIF4GD, CYP2R1, FOS, YIF1B, MYC, HS3ST3B1, FBXL6, EVI2A, TMEM102, OLR1, TMCO6, NUCKS1, RBBP9, ESYT1, MTMR11, PIK3R2, RAB34, HECW2, GBP5, HCAR2, CD101, OASL, RIOX2, SLC49A4, SLC4A7, DDIT4, GUCY1A1, IDH2, SIGLEC7, NUDT16L1, GCDH, NAGA, DOCK10, SESN2, SRA1, SMC2, RNF8, GPR65, CPOX, C1orf162, GGACT, VPS26B, CLPP, USP3, PDHB, ANKRD44, VEGFA, SQLE, AMPD2, CKAP2, SNX20, SAMHD1, IL1B, VSIG4, SFXN4, SNAPC5, FRAT1, OSGEP, CASP5, MFNG, ENC1, TNFRSF10A, ARL6IP5, HBEGF, CCDC71L, TSTD1, WNT5A, MXD1, ZDHHC23, CXCL3, KCNK13, OGG1, RAB11FIP4, CARD16, UFSP1, SIPA1, CEBPD, UBL7, IKBKE, TRMT6, JAK2, L3MBTL3, RASSF2, YPEL3, STK38L, KCTD17, NDUFA2, UROS, JDP2, SASH3, ZNF749, GLCE, FBXL19, MRPL34, ATRAID, PPM1M, RGS2, PRDX4, MMS19, PPCDC, BRMS1L, PAGR1, VMO1, CYBB, VASH1, BBS7, AVEN, DCXR, HCK, DGAT2, EXOC2, CKAP5, PHLDB3, YEATS4, POMGNT1, FCAR, LENG1, AHCYL2, LSM4, CETN3, ZBTB7B, ZNF420, NLRC4, RABGGTA, NLRP1, ADORA3, CFAP298, PLA2G4A, KCTD15, CDIPT, APBB3, SLC25A19, EPB41L3, FFAR2, ZNF511, GLTPD2, CMKLR1, ARMC6, ZBTB47, MRPL19, STX6, DYNLT5, LILRB2, LRRK2, ZMYND15, THBS1, CEP120, SLC12A4, PROCR, FBH1, PF4V1, LNPEP, ZC3H3, MBOAT7, GDE1, TLR4, JADE2, IFT25, SLA, OXSM, SLC22A5, OSM, FN1, PID1, RNF41, ATAD3A, TMEM86A, A1BG, ALDH18A1, RUBCNL, MVP, MTERF3, IRF3, ARHGAP19, THBD, TUBG1, PPM1F, NAMPT, TMED9, MAP4K2, FCGR3A, CCR2, FN3KRP, CAMK1, ZNF428, CSF1R, AGPAT5, HSPA1A, METTL5, ETV5, TGFA, EPHB2, SIGMAR1, FANCL, TSLIG3A, DAW1, C17orf75, ZNF324B, PHB1, LMO2, HYAL2, POLR3GL, NECAB3, POLR1E, FOXO4, WWC2, POLR2H, PRPS1, CHRNE, RNASEH2A, TTLL12, F11R, TLDC2, ARL2BP, CMTM1, COMT, MSRB2, RWDD2A, SH3RF1, SMAP2, CASP1, ABI3, USF1, FPR3, NT5DC2, DOLPP1, PPP1R3B, SLC35A1, PLAC8, RPP40, FLOT2, CORO1B, FPR2, PIH1D1, GPR132, NDUFB5, ARL3, TBCB, PJA1, RFX5, ANKMY2, TUBA1A, RNF5, TNFSF18, SLC25A1, SINHCAF, ZDHHC9, SLC25A20, CEP76, CCDC28A, PPIP5K2, IFIT2, MPZ, IGFLR1, TMEM160, MGAT4A, STX10, YIPF1, FAM162A, HPSE, RANGRF, FPR1, RNF19B, ISOC2, CYTIP, PMAIP1, ARL13B, OR9A4, SNRNP25, STK32C, CD14, DENND11, BTG1, TMEM109, CRYBG3, CCDC7, CORO1A, PPOX, RPA3, BIN1, CIMAP1B, RCBTB2, IRF2BP2, PET117, RASSF7, RPS6KA1, STK17B, ATXN7L1, LTBP2, CARD9, PTPRO, ST8SIA4, PPP1R27, SORD, PROC, DPY30, HRAS, MRPL55, SLC16A1, MB21D2, NCR1, NXT1, SAMM50, THAP11, UBXN2B, RTN1, PDGFB, GPX7, S100A8, NIT2, CLEC5A, PPIH, DCPS, NFKBIZ, IFT52, PIK3CD, TLE4, HAUS1, TLR8, ARHGDIB, TNFSF8, LRG1, TGFBI, FPGT, TUBE1, C17orf107, RNF152, SAMD9L, EXOSC5, YIPF2, EREG, STIMATE, ABHD5, GAPT, IL13RA1, ERLIN2, TGFBR2

Column: NIHMS77085-supplement-Table_S4.xlsx-Table_S4B_BG_induced_genes_GO-Unnamed_15
Caption: were involved in immune response, whereas LPS-delayed genes were generally differentiation associated (Figure 1E; **Table S4**)
Genes (303): WAS, IRF4, RCSD1, NME8, LMTK1, PHF21A, TCF4, SPARC, PLEKHG3, PDE4B, ZC3H12D, CD101, PBX1, CIITA, FADS2, SLC46A2, CBX7, HLA-DPB1, CXCR4, PTPRO, GNGT2, IDH2, CSF3R, HTR7, SLC9A3, TRERF1, PRMT2IP, MTSS1, BCL2L11, FOXO1, CLMN, PLEKHG2, BCL3, RHBDD2, MPEG1, INPP5D, ZNF652, TNFSF10, HGF, TPCN1, RHOU, POU2F2, PADI2, MFAP3L, RNASE6, IGF2BP2, AREG, BMF, STAB1, VSIR, BTG1, PID1, LYZ, NUAK2, C1orf21, PF4, TSPYL2, CYTIP, EPGN, TMEM86A, CD74, RNF125, CAPZB, APOBEC3C, ULK1, SEMA3G, GNG2, OLFML2B, FZD2, JAML, SOCS1, YPEL3, DTX1, SLCO2B1, RIN1, FRY, PRDM1, ENPP2, SLC12A4, RGS2, ANG, LINGO3, MX2, TPM2, MARCKSL1, OR2B11, THBS1, NHSL2, ST8SIA4, APOBEC3A, PER1, HLA-DRB1, AUTS2, CEACAM4, TDRKH, ZNF467, SYCP2, VCAN, MAML3, TMT1A, DPEP2, ATP8B4, CPED1, CHN2, RUNX3, IGFLR1, EGR3, PLK2, ACRBP, ZFP36, ARHGAP6, CFP, XAF1, RASAL1, HRH2, ADAM28, PLXNA2, ADAMTSL4, CSF1R, REPS2, DEF6, NLRP1, ADA, CD180, ZNF395, AMDHD1, NR4A2, TMPRSS13, ABTB3, SIRPB2, RASGRP4, GBP5, S100A12, FCGR3A, FOXP1, IQSEC2, JUP, TMEM210, MAP3K7CL, ARHGAP26, SLC46A1, DRC10, GPR161, GLTPD2, NR4A1, DEPP1, GBP2, SAMSN1, DSC2, GPX3, CD163, CORIN, VNN2, ADRB2, GIMAP1, CYRIA, XYLT1, RTN1, TLR7, LTBP2, CDKN1C, HLA-DPA1, LRRC8C, DENND11, CXCL1, SECTM1, WIPF1, EGR1, ADGRD1, TGFBI, ZNF516, RBP7, GAPT, ARID5B, EPOR, CTSF, EREG, C5, YPEL4, RRAS, MEF2C, FMNL1, LY6E, AOAH, FCN1, CD72, ACSF2, FAXDC2, COL23A1, SORL1, PRSS36, IFI44L, TTYH2, TNFRSF4, HS3ST1, FAM13A, SLC49A4, CD14, CD300E, CCDC69, F13A1, TNFSF8, ADORA3, ASGR2, SMAP2, BRD3, CD4, NT5DC2, KSR1, CATSPERB, RAB3D, ARHGEF6, OTULINL, MS4A14, FN1, ZBTB46, NFXL1, CMKLR1, VMO1, HLA-DRA, SYTL3, FCHSD2, ALOX5, CLEC1A, PDGFRB, ANO8, ITGA11, ARL4C, S100Z, ICAM5, CTSK, CASS4, DNER, OASL, GPR183, PLCB1, GPR141, GPR34, APBB3, DGKA, RASGRP2, UNC5CL, CARD16, MYO18A, ITGB5, JADE2, PTGFRN, TAMALIN, SESN3, NOD2, GIMAP4, P2RY6, CCR2, CD1D, SLC7A8, UCP2, VSIG4, STAT4, PHLPP1, LILRB2, CLEC11A, PIK3IP1, ZMYND15, ABCA6, EPHB2, STING1, RAP1GAP2, CEBPD, POU5F1, CBR3, H1-2, DOCK10, GPR162, ANKHD1-EIF4EBP3, PLEKHG6, HSPA6, KLF2, NISCH, NRG1, IL10RA, STEAP4, PDK4, RGS18, ARHGAP9, ABI3, WWC3, ANPEP, IFI44, CASP2, RGS14, ANKRD44, ZFP36L1, PTMS, SLC46A3, ITGAL, IRAG2, LRRK2, ZHX2, FZD1, CLEC4A, ANGPT1, DNMBP, S100A4

Column: NIHMS77085-supplement-Table_S4.xlsx-Table_S4B_BG_induced_genes_GO-Unnamed_16
Caption: were involved in immune response, whereas LPS-delayed genes were generally differentiation associated (Figure 1E; **Table S4**)
Genes (316): ARHGAP32, CD70, MSI2, FCN1, CAVIN2, GPR162, SORBS1, CXCL5, PLD4, SYTL1, STAT4, GSTM3, CD300E, SLC38A5, RIPOR2, LMF1, MARCKSL1, PROC, EYS, CCL4, MMP7, ENPP2, TGFBI, TMEM210, TUBA4A, MVB12B, SEZ6, GPC1, RRAS2, FUCA1, GCLM, IL7R, PLAC8, HOPX, SPINK9, VCAN, MMRN1, CD79B, IL3RA, LCN2, ST6GALNAC3, GNGT2, AP3B2, F13A1, SYCP2, SLCO2B1, ITGB7, PHLDA1, P2RY6, DENND11, CFP, PROSER2, EML6, COL23A1, BRIP1, TTC39A, TRIM54, ARL4C, B3GALNT1, CD101, SERPINE2, GIMAP8, IDO1, THBD, HGD, SAMSN1, IFT140, GUCY1B1, LTBP2, MYCT1, ZFP36, GPX7, LRRC36, NFE2, P2RY10, GPR35, ATP10A, RASAL3, FABP4, MFAP3L, DDIT4, TGFA, SEMA4D, MGAM, ARHGAP6, ENKUR, ABCG1, HTR7, RHOH, ZNF467, COL24A1, SLC41A1, GRB14, EPHB2, VAMP1, PF4V1, IL1R2, CHPF, MAOA, TPM2, CCL5, RGS18, BRCA2, EGF, ZBTB16, RTKN, ST8SIA4, MEF2C, RARG, PPBP, ITM2C, CD244, AREG, PGGHG, SEMA6B, RASAL1, LINGO3, HS3ST1, GCSAML, MCF2L2, NES, CERCAM, CCDC9, DNM3, ULK1, HHLA2, ARMC9, CMKLR1, GAL, LRG1, GPR160, PSAT1, GPR82, THBS1, EREG, WNT5A, PPARGC1A, CHST10, IL1B, BRD3, CAMK1, SLC22A5, MYB, CD93, S100A12, AKAP12, LHFPL6, PGAP1, WNT5B, CCL3, GPR68, OXTR, PLOD2, KCNH3, ACOX2, RASGRP2, LTBP1, MCTP2, NRG1, GAPT, CHAC1, CD38, CYP1B1, ALPK3, FAM135B, IGFBP6, PF4, HTRA1, MERTK, PAQR5, CCR2, SEMA3G, MYO1B, LAT2, GUCY1A1, C1QA, SCHIP1, CLEC5A, LRP8, CXCR5, AK8, G0S2, SOCS1, MED12L, DUSP6, C1QB, SLC7A5, CCL2, ITM2A, TNFRSF4, MEIS1, LMTK1, TRIM36, ZNF302, TTN, LTA, IGF2BP2, ADRB2, SIX3, TAL1, MAP3K7CL, PLCB1, VSIR, XDH, INPP4B, CXCL3, TBX21, ACSBG1, FZD2, FAM171B, GFI1B, BCL2L11, AKAP19, CSF1R, STON2, TRIM58, PMP22, SH3PXD2A, SOCS2, KDM6B, AIG1, ADORA3, PITPNM2, FN1, IL12A, GLIS3, SUMO4, CNRIP1, CD226, HIP1, HOMER2, KITLG, LACC1, MAST4, S1PR1, GALNT3, FEZ1, ARL5C, P2RY12, SH3TC2, PLPP1, RBFOX2, AUTS2, ABCC9, SMOX, CLGN, TNF, MOGAT3, PTGER3, PRRT3, FAM9B, ALOX5, CPNE6, ENAM, MBOAT2, NECTIN3, HBG2, SERPINB2, SLC25A37, SELL, MTMR7, BEX1, CRLF2, ABCB4, NT5DC2, EPS8L2, ADGRG1, OLFML2B, STAB1, SLC9A5, C1QC, PHOSPHO1, ANGPT1, NME8, TNFSF4, RHOBTB1, PDGFB, TPD52L1, HIP1R, CEP170B, PPP1R16B, COPZ2, ETV5, GNG11, LAMP3, DTX1, LRP5, MYO6, AKR1C1, ASNS, CCR7, VMO1, PDPN, SLC2A14, RAB33A, SORL1, DPP4, NPR1, GLTPD2, MIDN, RRAD, SSBP2, PLA2G4A, ADAM28, SLC46A1, PCOLCE2, GRAP2, HMGA2, CDKN1C, RND3, PID1, CBS, DNMBP, VLDLR, KLF2, PHLDA2
